Paper: PMC2536768
Source: Rummagene, which extracts columns of genes from supplementary tables. Genes are given as human symbols even where the study used another organism, and not in the table's order.

Column: v1.xml-Table_2-Gene
Genes (9): EDNRB, MT-CO2, TERT, CDH1, BCL2, RUNX3, DAPK1, RASSF1, TIMP3
